Paper: PMC3478768
Gene lists read by software from the paper's tables and supplementary files (Rummagene). Names were converted to human gene symbols, whatever the organism studied; row order is not kept.

Column: v1.xml-Table_1-Locus
Genes (13): KIR2DL1 KIR3DL1 KIR2DL2 KIR2DL4 KIR3DS1 KIR2DS2 KIR3DL3 KIR2DS1 KIR2DS3 KIR2DL3 KIR3DL2 KIR2DS4 KIR2DS5

Column: v1.xml-Table_2-KIRLocus
Genes (15): KIR3DL3 KIR3DL1 KIR2DL1 KIR3DS1 KIR2DL4 KIR2DL2 KIR2DS5 KIR2DS1 KIR3DL2 KIR2DS3 C2 KIR2DL3 KIR2DS4 PLEKHM1 KIR2DS2
